Paper: PMC10213446
Source: Rummagene, which extracts columns of genes from supplementary tables. Genes are given as human symbols even where the study used another organism, and not in the table's order.

Column: Table_2.XLSX-Sheet1-Table_S2_Population_frequency_and_bioinformatics_prediction_of_the_variants_identified; Table_1.XLSX-Sheet1-Table_S1_Primers_used_in_this_study
Caption: parents (4/7). The population frequency and bioinformatics prediction of the variants are listed in **Supplementary Table S2**  Click here for additional data file
Genes (7): ALDH7A1 CDKL5 GRIN2A MFSD8 PCDH19 POLG QARS1
